Paper: PMC5356743
Gene lists read by software from the paper's tables and supplementary files (Rummagene). Names were converted to human gene symbols, whatever the organism studied; row order is not kept.

Column: oncotarget-07-85381.nxml--Gene
Caption: hDPCs were subjected to heat shock (42°C) for **1**  Primers list of P2X receptorsP2X1P2X2P2X3P2X4P2X5P2X6P2X7GAPDH
Genes (8): P2RX4, P2RX2, P2RX7, P2RX6, P2RX5, GAPDH, P2RX3, P2RX1
